Gene lists read by software from the paper's tables and supplementary files (Rummagene). Names were converted to human gene symbols, whatever the organism studied; row order is not kept.

Genes (19): B3GAT1, CD14, CD19, CD28, CD4, CD8A, CEACAM8, CR2, ENTPD1, FCGR1A, HAVCR2, IL7R, ITGB2, MCAM, NCAM1, PECAM1, SYK, THBD, TNFSF10
Column: Presentation1.pdf-7-GM-CSF

Paper: PMC12140986
